Source: Rummagene, which extracts columns of genes from supplementary tables. Genes are given as human symbols even where the study used another organism, and not in the table's order.

Genes (1207): A2M, A4GALT, ABCA8, ABCB1, ABCC3, ABCC9, ABCG2, ABI3BP, ACACB, ACKR1, ACKR3, ACOX2, ACP5, ACSF2, ACSL4, ACSM1, ACTA1, ACTA2, ACTC1, ACTG2, ACTN1, ACVRL1, ADA2, ADAM19, ADAM22, ADAM33, ADAMTS1, ADAMTS8, ADAMTSL3, ADCY3, ADCY5, ADGRA2, ADGRL2, ADGRL4, ADRA1D, ADRA2C, AEBP1, AFAP1L2, AHNAK, AHNAK2, AHR, AIF1, AJUBA, AKAP12, AKR1B1, ALDH1A1, ALDH1A2, ALDH2, ALOX15B, ALOX5AP, ALPL, AMACR, AMIGO2, AMOT, AMOTL2, ANG, ANGPT1, ANGPTL1, ANGPTL2, ANKRD35, ANKRD65, ANO1, ANO5, ANO6, ANP32E, ANPEP, ANTXR1, ANTXR2, ANXA1, ANXA2, ANXA6, AOC1, AOC3, AOPEP, AOX1, APBB1, APOBEC3C, APOBEC3G, APOL1, APOLD1, AQP1, AQP3, ARHGAP10, ARHGAP23, ARHGEF17, ARHGEF2, ARHGEF25, ARHGEF26, ARHGEF40, ARID5A, ARL4C, ARL4D, ARMCX1, ARRDC2, ASB2, ASB5, ATCAY, ATF3, ATOH8, ATP1A2, ATP1B1, ATP1B2, ATP2B4, AVPI1, AXL, AZGP1, B3GALT2, B3GNT3, B3GNT8, B3GNT9, BCL2, BDH2, BEX1, BGN, BHLHE40, BHMT2, BIRC3, BMERB1, BMP4, BOC, BST2, BTG2, C11orf96, C12orf75, C16orf89, C1QA, C1QB, C1QC, C1QTNF1, C1QTNF7, C1R, C1S, C1orf54, C3, C3orf70, C7, C8orf88, CA11, CACHD1, CACNA1H, CACNG4, CALCRL, CALD1, CALHM2, CAMKK2, CAND2, CAP2, CAPG, CAPN6, CASP1, CASQ1, CASQ2, CAV1, CAV2, CAVIN1, CAVIN2, CAVIN3, CBX7, CCDC3, CCDC69, CCDC8, CCDC80, CCK, CCL19, CCL2, CCL21, CCL5, CCN1, CCN2, CCND2, CD14, CD177, CD2, CD200, CD207, CD248, CD34, CD37, CD38, CD3D, CD3E, CD4, CD40, CD48, CD52, CD53, CD69, CD74, CD93, CDC42EP3, CDC42EP4, CDC42EP5, CDH11, CDH3, CEACAM1, CEBPB, CEBPD, CELF2, CEND1, CERCAM, CERK, CES1, CFB, CFD, CFH, CFI, CFL2, CFTR, CH25H, CHGA, CHI3L2, CHRDL1, CHRDL2, CHST11, CHST15, CHST2, CHST3, CKM, CLDN1, CLDN11, CLDN5, CLDN7, CLEC10A, CLEC14A, CLEC3B, CLIC4, CLIC6, CLIP2, CLIP3, CLIP4, CLMP, CLU, CNN1, CNN2, CNN3, CNRIP1, CNTFR, CNTN1, CNTNAP1, COCH, COL14A1, COL15A1, COL16A1, COL17A1, COL18A1, COL1A1, COL1A2, COL23A1, COL27A1, COL3A1, COL4A1, COL4A2, COL4A6, COL5A1, COL5A2, COL6A1, COL6A2, COL6A3, COL7A1, COL8A1, COL8A2, COL9A2, COPZ2, CORO1A, CORO1C, COX7A1, CP, CPA3, CPA6, CPAMD8, CPED1, CPM, CPNE7, CPQ, CPVL, CPXM1, CPXM2, CRABP2, CRIM1, CRISPLD2, CRYAB, CSDC2, CSF1, CSF1R, CSPG4, CSRP1, CST1, CST7, CSTA, CTF1, CTSB, CTSK, CTSS, CX3CL1, CXCL1, CXCL12, CXCL17, CXCL2, CXCL6, CXCR4, CYBA, CYBB, CYBRD1, CYGB, CYP1B1, CYP27A1, CYP3A5, CYP4B1, CYS1, CYTL1, CYYR1, DAAM2, DACT1, DACT3, DCHS1, DCN, DDIT4, DDR2, DEFB1, DENND2A, DENND2B, DEPP1, DES, DIO2, DIPK2B, DIXDC1, DKK1, DKK3, DLK2, DLL1, DLX1, DMD, DMKN, DMPK, DNAAF9, DNAJB4, DNAJB5, DOK4, DPT, DPYD, DPYSL2, DPYSL3, DSC3, DST, DUOX1, DUOXA1, DUSP1, DUSP2, DUSP5, DUSP6, DYSF, ECM1, ECM2, ECRG4, EDIL3, EDN1, EDN3, EDNRA, EDNRB, EFEMP1, EFEMP2, EFHD1, EFNA5, EFNB1, EFS, EGFLAM, EGR1, EGR2, EGR3, EHBP1L1, EHD2, ELF4, ELK3, ELN, EMCN, EMILIN1, EMILIN3, EMP1, EMP3, ENPP2, EOGT, EPAS1, EPB41L2, EPHA2, EPHA3, EPHB6, ETNK2, ETS1, ETS2, ETV5, EVA1C, EVI2B, EYA1, F10, F13A1, FABP3, FAIM2, FAM107A, FAM162B, FASN, FAXDC2, FBLIM1, FBLN1, FBLN2, FBLN5, FBN1, FBXO17, FBXO2, FBXO32, FCER1A, FCHSD2, FERMT1, FERMT2, FEZ1, FGF2, FGF7, FGFR1, FGFR2, FGFRL1, FGL2, FHL1, FHL2, FHL3, FHOD3, FIBIN, FILIP1L, FLNA, FLNC, FLRT3, FMO2, FN1, FNDC10, FOLH1, FOLR2, FOS, FOSB, FOSL2, FOXC1, FOXF1, FOXF2, FOXO1, FOXQ1, FRMD6, FRZB, FST, FXYD5, FXYD6, FZD7, G0S2, GABRE, GABRP, GADD45A, GADD45B, GALM, GAS1, GAS6, GAS7, GATA3, GATM, GBP1, GBP2, GBP4, GEM, GFPT2, GFRA1, GGT5, GGT6, GIMAP4, GIMAP7, GJA1, GJB3, GJB5, GJC1, GLI3, GLIPR1, GLIS1, GLIS2, GLT8D2, GMFG, GNAL, GNAO1, GNAZ, GNG11, GNG2, GPC3, GPM6B, GPNMB, GPR161, GPR183, GPR87, GPRASP1, GPRC5B, GPSM3, GPX2, GPX3, GPX7, GPX8, GRIK5, GSN, GSTA1, GSTM2, GSTM3, GSTM4, GSTM5, GSTP1, GYPC, H2AC25, HAAO, HCLS1, HEG1, HEPH, HEYL, HHIP, HLA-A, HLA-DOA, HLA-DPA1, HLA-DPB1, HLA-DQA1, HLA-DQA2, HLA-DQB1, HLA-DQB2, HLA-DRA, HLA-DRB1, HLA-DRB5, HLA-E, HLA-F, HLF, HOPX, HOXB2, HOXD10, HOXD11, HOXD13, HOXD9, HPN, HPSE2, HR, HSD11B1, HSD17B13, HSD17B6, HSPB1, HSPB6, HSPB7, HSPB8, HSPG2, HTRA1, HTRA3, ID1, ID2, ID3, ID4, IER3, IER5, IFI16, IFI27L2, IFITM1, IFITM2, IFITM3, IGF2, IGFBP3, IGFBP4, IGFBP5, IGFBP6, IGFBP7, IGLL5, IL27RA, IL2RG, IL32, IL33, IL34, IL6, IL6ST, IL7R, ILK, INKA1, INMT, INPP5D, IP6K3, IRAG1, IRS1, ISL1, ISLR, ITGA1, ITGA2, ITGA3, ITGA5, ITGA7, ITGA8, ITGA9, ITGB2, ITGB4, ITGB6, ITGB8, ITIH5, ITM2A, ITM2C, ITPR1, JAM2, JAM3, JAZF1, JCAD, JCHAIN, JDP2, JPH2, JPH4, JUNB, KANK1, KANK2, KCNAB1, KCNH2, KCNJ8, KCNK3, KCNMA1, KCNMB1, KCTD14, KCTD17, KDR, KIAA1210, KIFC3, KIRREL1, KIT, KLF10, KLF2, KLF5, KLHL5, KLRB1, KRT13, KRT14, KRT15, KRT17, KRT19, KRT23, KRT4, KRT5, KRT7, LAMA2, LAMA4, LAMB1, LAMB2, LAMB3, LAPTM4B, LAPTM5, LAYN, LCN2, LDAH, LDB2, LDB3, LDHB, LEPR, LGALS1, LGALS3, LGALS3BP, LGR6, LHFPL2, LHFPL6, LIMS2, LMCD1, LMO2, LMO4, LMOD1, LOXL1, LOXL2, LPAR1, LPCAT2, LPP, LRCH2, LRP1, LRRC32, LRRN4CL, LSAMP, LSP1, LTBP1, LTBP2, LTBP3, LTBP4, LTF, LUM, LXN, LYNX1, LYZ, MAL, MAMDC2, MAML2, MAN1A1, MAOB, MAP1A, MAP1B, MAP3K20, MAPRE2, MARVELD1, MASP1, MATN2, MBNL2, MBOAT1, MCAM, MCC, MDFIC, MEF2C, MEIS1, MEIS2, MET, MFAP2, MFAP4, MFGE8, MGLL, MGP, MISP, MITF, MKX, MME, MMP14, MMP2, MMP7, MMRN2, MOXD1, MPEG1, MPP2, MPZ, MPZL2, MR1, MRAP2, MRAS, MRC2, MRGPRF, MS4A6A, MSMB, MSN, MSRB3, MT1A, MT1E, MT1G, MT1M, MT1X, MVP, MX1, MXRA5, MXRA7, MXRA8, MYADM, MYH11, MYL9, MYLK, MYOC, MYOCD, MYOF, MYOM1, MYZAP, NAV2, NBL1, NCAM1, NCOA7, NCS1, NDN, NDNF, NDP, NDRG2, NEFH, NES, NEURL1B, NEXN, NFASC, NFATC4, NGFR, NID1, NKAIN1, NLGN3, NLRP1, NNMT, NPR2, NPY, NR2F1, NR3C1, NR4A3, NRP2, NT5E, NTN1, NTN4, NUAK1, NUDT10, NUDT8, NXPH3, NYNRIN, OAT, OGN, OLFM4, OLFML1, OLFML2A, OLFML3, OMD, OPTN, OR2I1, OR51E2, ORM1, ORM2, OXER1, P2RX1, P3H2, P3H3, PAGE4, PALLD, PAM, PAMR1, PAPLN, PAQR8, PARM1, PBX1, PCDH10, PCDH18, PCDH7, PCOLCE, PCOLCE2, PCP4, PCP4L1, PDE2A, PDE4A, PDE5A, PDGFC, PDGFD, PDGFRA, PDGFRB, PDK4, PDLIM1, PDLIM3, PDLIM4, PDLIM7, PDPN, PDZK1IP1, PDZRN4, PECAM1, PENK, PER1, PEX10, PFKFB3, PGAP4, PGC, PGM5, PHLDA1, PHLDA3, PHLDB1, PHYHD1, PHYHIP, PI15, PI16, PI3, PID1, PIGR, PIK3R1, PKIG, PLA2G4A, PLAAT4, PLAC9, PLAU, PLBD1, PLCD3, PLCL1, PLEKHA2, PLEKHA4, PLEKHO1, PLEKHO2, PLIN4, PLN, PLP2, PLPP3, PLPP7, PLS3, PLSCR1, PLSCR4, PLTP, PLVAP, PLXDC2, PLXND1, PMP22, PNCK, PNMA1, PNMA8A, PODN, POGLUT3, POPDC2, POSTN, PPIC, PPP1R12B, PPP1R14A, PPP1R14B, PPP1R18, PPP1R3C, PRDM8, PRELP, PRICKLE2, PRIMA1, PRKCA, PRKCB, PRKG1, PRNP, PROCR, PROK1, PRR36, PRRG4, PRRX1, PRRX2, PRTFDC1, PRUNE2, PSCA, PTGDS, PTGER2, PTGIS, PTGS1, PTGS2, PTN, PTPRC, PTPRT, PXDC1, PYCARD, PYGL, PYGM, QPCT, QPRT, QSOX1, RAB31, RAB34, RAB38, RAB7B, RAB9B, RAC2, RAC3, RAMP3, RARB, RARG, RARRES1, RARRES2, RASA3, RASD2, RASGRP2, RASL11A, RASL12, RASSF5, RBFOX3, RBM38, RBMS1, RBMS3, RBP1, RBPMS, RBPMS2, RCAN2, RCN3, REEP2, RERG, RFTN1, RGCC, RGL1, RGN, RGS1, RGS5, RHOB, RHOJ, RHPN1, RNASE1, RNASE6, RND2, RND3, ROBO1, ROR2, RPL39L, RPRM, RRAD, RRAS, RSPO3, RUNX1, RUSC2, S100A14, S100A16, S100A2, S100A4, S100A6, S100A9, S100B, S100P, S1PR1, S1PR3, SAA1, SAMD11, SAMD4A, SBSPON, SCARA3, SCD5, SCGB1A1, SCGB2A1, SCGB3A1, SCN7A, SCNN1A, SCNN1G, SCRN1, SCUBE2, SDC1, SDC2, SDC3, SEC23A, SECTM1, SELE, SELENOM, SELP, SELPLG, SEMA3C, SERPINB1, SERPINB11, SERPINB5, SERPINB9, SERPINE1, SERPINF1, SERPINF2, SERPING1, SERTM2, SFRP1, SFRP2, SFXN3, SGCA, SGCB, SGCE, SGK1, SH3BGR, SH3BGRL, SH3PXD2A, SH3PXD2B, SHISAL1, SIRPA, SLC12A4, SLC14A1, SLC15A2, SLC16A2, SLC16A5, SLC22A17, SLC22A3, SLC24A3, SLC29A1, SLC2A3, SLC2A4, SLC2A5, SLC40A1, SLC46A3, SLC7A3, SLC8A1, SLCO2A1, SLITRK6, SMARCD3, SMIM10, SMOC1, SMTN, SNAI2, SNCG, SNX7, SOCS3, SOD2, SOD3, SORBS1, SORCS2, SOX15, SOX7, SP8, SPARC, SPARCL1, SPART, SPEG, SPOCK3, SPON1, SPON2, SPRED1, SPRY1, SPRY2, SPSB1, SRD5A2, SRGN, SRPX, SSC5D, SSPN, SSTR1, ST6GALNAC4, STAB1, STAC, STAC2, STARD8, STEAP3, STING1, STOM, STUM, STX19, SULF1, SULF2, SVIL, SYDE1, SYNGR1, SYNM, SYNPO, SYNPO2, SYT11, TACC1, TAGLN, TAGLN2, TAMALIN, TBC1D1, TCEAL2, TCEAL7, TCF21, TCF7L1, TCN2, TEAD1, TENT5B, TES, TFCP2L1, TGFB1, TGFB1I1, TGFB2, TGFB3, TGFBI, TGFBR2, TGFBR3, TGM2, TGM4, THBD, THBS1, THBS2, THSD4, TIMP1, TIMP2, TIMP3, TIMP4, TINAGL1, TIPE3, TLN1, TLR3, TLR4, TMEM119, TMEM158, TMEM176A, TMEM176B, TMEM200B, TMEM252, TMEM35A, TMEM45B, TMEM47, TMEM51, TMOD1, TMSB15A, TMT1A, TNC, TNFAIP2, TNFAIP3, TNFRSF12A, TNFRSF1B, TNNC1, TNS1, TNS4, TP63, TPM1, TPM2, TPSAB1, TPSB2, TRIM22, TRIM29, TRIP6, TRNP1, TRPC4, TRPV4, TSHZ3, TSPAN18, TSPAN2, TSPAN4, TSPAN7, TUBA1A, TUBA4A, TUBB6, TWIST2, TYROBP, UBA7, UBD, UBE2QL1, UNC5B, UPK1A, UST, VAMP5, VANGL2, VCAM1, VCL, VGLL3, VIM, VSIG2, VSIR, VSTM2L, VSTM4, VTCN1, VWA5A, WFDC1, WFDC2, WIF1, WIPF1, WIPF3, WSCD2, WWTR1, ZBTB47, ZCCHC24, ZEB1, ZFP36, ZFP36L1, ZFP36L2, ZNF185, ZNF423, ZNF516, ZNF655, ZNF853, ZYX
Column: aging-16-205599-s005.xlsx-cc_deg-gene

Genes (64): ACOX2, AIF1, ALOX5AP, ANXA1, AQP1, AXL, BCL2, CAMKK2, CCL19, CD38, COL1A1, CRYAB, CYBA, CYBB, CYGB, CYP1B1, DUOX1, DUSP1, EDN1, EPAS1, ETS1, ETV5, FBLN5, FOS, FOXO1, GNAO1, GPX2, GPX3, GPX7, GPX8, GSTA1, GSTM2, GSTP1, HSPB1, IL6, KLF2, MET, MMP14, MMP2, MSRB3, NCOA7, NR4A3, PAGE4, PDGFD, PDGFRA, PDGFRB, PDLIM1, PENK, PRNP, PTGS1, PTGS2, RBPMS, RHOB, S100A9, SCARA3, SCGB1A1, SDC1, SIRPA, SLC8A1, SOD2, SOD3, TLR4, TNFAIP3, TPM1
Column: aging-16-205599-s005.xlsx-cc_de_OS-gene

Genes (52): ACSF2, ACSM1, AHR, AKR1B1, ALDH1A1, ALDH2, AOC1, AOC3, B3GALT2, B3GNT3, BGN, CES1, CHST11, CHST15, CHST2, CHST3, CSPG4, CYP1B1, CYP27A1, CYP3A5, CYP4B1, DCN, FMO2, GGT5, GGT6, GPC3, GSTA1, GSTM2, GSTM3, GSTM4, GSTM5, GSTP1, HPSE2, HSPG2, LDHB, LUM, MAOB, NNMT, OGN, OMD, PDK4, PFKFB3, PPP1R3C, PRELP, PTGIS, PTGS1, PYGL, PYGM, SDC1, SDC2, SDC3, UST
Column: aging-16-205599-s005.xlsx-cc_de_metabolism-gene

Genes (20): ACTA2, ACTG2, BGN, COL1A1, CSRP1, EGR1, FBLN1, FLNA, IGFBP3, MT1E, MXRA8, MYH11, MYL9, MYLK, POSTN, PPP1R14B, PTGDS, PTN, TGFB1, THBS2
Column: aging-16-205599-s007.xlsx-cox_res-Supplementary_Table_6_Risk_model_construction_and_validation_results

Genes (9): COL1A1, FBLN1, MT1E, MXRA8, MYLK, PTGDS, PTN, TGFB1, THBS2
Column: aging-16-205599-s007.xlsx-Lasso_res-symbol; aging-16-205599-s008.xlsx-corrdata-gene; aging-16-205599-s008.xlsx-corrp-gene

Paper: PMC10968713 (part 3 of 3)
